Paper: PMC8912249 (part 1 of 2)
Gene lists read by software from the paper's tables and supplementary files (Rummagene). Names were converted to human gene symbols, whatever the organism studied; row order is not kept.

Column: pone.0265221.s006.xlsx-Sheet1-Unnamed_6
Caption: WikiPathway enrichment analysis details.(XLSX)  Click here for additional data file
Genes (6): COL3A1, FGD1, FJX1, NMRK1, PEA15, PLCB1

Column: pone.0265221.s003.xlsx-Sheet1-S2_Table_Differentially_expressed_genes
Caption: PEA15, KANK2, FGD1, NMRK1, PLCB1, SEMA4G, ADARB1, UPF3A, CSTB, COL3A1, CD99, ETV3 and FJX1 (**S1 Table**)  Differentially expressed genes.(XLSX)  Click here for additional data file
Genes (1689): ABCA4, ABCA6, ABCC9, ABCD2, ABCD4, ABHD17A, ABHD17B, ABI3BP, ABO, ABTB2, ACAA1, ACAA2, ACAP1, ACHE, ACKR2, ACKR5, ACLY, ACOX1, ACP3, ACRV1, ACSBG2, ACSM3, ACTB, ACTC1, ACTL8, ACTR8, ACVR2A, ACYP1, ADAM23, ADAMDEC1, ADAMTS1, ADARB1, ADCY1, ADCY6, ADGRA2, ADGRD2, ADGRE1, ADGRV1, ADI1, ADNP2, ADPRM, ADRA1B, ADRA2A, AFF1, AFF4, AGT, AHCY, AHNAK, AIM2, AK1, AKR1B1, AKR1C4, AKT1, AKT3, ALCAM, ALKBH4, AMBN, AMPD1, AMPD3, ANAPC5, ANGPT1, ANGPTL2, ANGPTL4, ANKH, ANKRD11, ANKRD26, ANKRD34C, ANKRD55, ANP32D, ANXA10, ANXA2, AP1AR, AP2M1, AP3D1, AP3M2, APBA3, APC, APMAP, APOD, APOL2, APOL3, APTX, AQP5, AQP9, ARHGAP22, ARHGAP25, ARHGEF28, ARID5A, ARIH2, ARK2N, ARL14, ARL6IP4, ARL6IP5, ARMC9, ARMH3, ARPC1B, ARPC3, ARVCF, ASAP1, ASB8, ASCL3, ASF1B, ASIP, ASPM, ATAD5, ATF5, ATG12, ATG9A, ATP10D, ATP12A, ATP1A2, ATP2A3, ATP2C2, ATP5IF1, ATP5MC2, ATP6V0A2, ATP6V0C, ATP6V1E1, ATP6V1F, ATP9A, ATXN2L, ATXN3, ATXN3L, AUP1, AURKB, AURKC, AXL, B3GALT4, B3GNT2, B4GALNT1, B4GALT2, BAG4, BAG6, BCAT1, BCKDHB, BCL7C, BCORL1, BEND5, BEST1, BICC1, BICDL1, BLTP3B, BMERB1, BMP15, BMPR2, BMS1, BNIP1, BRD3OS, BRIP1, BTD, BTG3, BTNL8, BUB1, BYSL, C10orf95, C11orf24, C1orf105, C1orf116, C1orf56, C21orf91, C2CD2, C2orf68, C9orf78, CA11, CA14, CA3, CA8, CABP5, CACNA1F, CACNA1H, CACNB4, CACTIN, CALU, CAMK1G, CAMK2B, CAMKMT, CANT1, CAPNS1, CARD8, CASP10, CASP6, CASQ1, CAVIN2, CBARP, CBL, CBLN1, CBX7, CCAR2, CCDC106, CCDC177, CCDC22, CCDC51, CCDC68, CCDC7, CCDC71, CCDC88C, CCDC93, CCL23, CCN4, CCN6, CCNA1, CCNA2, CCND2, CCNJL, CCNT2, CCR5, CCT3, CCT7, CCZ1, CD1A, CD1C, CD1D, CD1E, CD2, CD200, CD300A, CD3E, CD4, CD5L, CD69, CD74, CD80, CD81, CD84, CD86, CD99, CDC14A, CDC27, CDC42, CDC42BPA, CDC42EP2, CDCA8, CDCP1, CDH3, CDH6, CDH7, CDK13, CDK16, CDK5RAP1, CDK5RAP2, CDK6, CDK7, CDKL1, CDKL2, CDKN2B, CDKN2C, CDSN, CDX4, CDY1, CEACAM7, CENPC, CENPE, CEP43, CEP70, CEP97, CES1, CFAP298, CFAP43, CFB, CGA, CHD4, CHFR, CHGA, CHI3L2, CHMP1A, CHMP2A, CHODL, CHP1, CHRM4, CHRNA5, CHRNA9, CHST4, CHST5, CIAO1, CIB2, CIC, CLCA4, CLCN1, CLCN5, CLDN1, CLDN16, CLDN6, CLEC1A, CLK3, CLTA, CLTB, CLTC, CLUL1, CMAS, CMC4, CNGB3, CNOT3, CNOT4, CNOT6, CNR1, CNTLN, CNTNAP2, COL11A1, COL2A1, COL3A1, COL6A1, COL6A2, COL8A1, COL9A1, COLGALT1, COMT, COPE, COPG1, COPS6, COPZ1, CORO2B, COXFA4L2, CPA3, CPB2, CPN2, CPSF6, CPT2, CREBZF, CRELD1, CRIP2, CRISP2, CRYAB, CRYGA, CSF2RB, CSF3, CSN2, CSNK1G2, CSNK2B, CST3, CST8, CSTB, CSTF3, CTBS, CTC1, CTCF, CTDSP1, CTF1, CTNNA1, CTNNA3, CTNNAL1, CTXND1, CUL7, CUZD1, CWH43, CXCL8, CXCR6, CYB561, CYLC2, CYP11B2, CYP1A2, CYP1B1, CYP26A1, CYP27B1, CYP2A6, CYP2A7, CYP2B6, CYP2C18, CYP2C8, CYP2E1, CYP7B1, DACT1, DAD1, DAG1, DARS1, DARS2, DAXX, DBH, DCAF4, DCAF6, DCHS2, DCLK2, DCLRE1A, DCT, DCTD, DCTN2, DDAH2, DDB1, DDN, DDX18, DDX23, DDX6, DECR2, DEFB126, DENND1C, DEPDC1, DGKG, DGKI, DGLUCY, DHRS3, DHX30, DHX34, DHX57, DHX9, DIO3, DIPK2B, DKK1, DLEC1, DLG4, DLG5, DLGAP1, DLGAP5, DLX2, DLX5, DMRT1, DMWD, DMXL2, DNAJA4, DNAJB1, DNAJB5, DNAJC1, DNAJC13, DNMBP, DOCK9, DOHH, DPPA4, DRAP1, DRC9, DRD5, DRP2, DSCAM, DSG2, DSTN, DUSP21, DUSP22, DUSP5, DUSP7, DYNC1H1, DYNLL1, DYNLRB1, ECM1, EDAR, EDDM3A, EDEM1, EDEM3, EEF1A1, EEF1AKMT3, EEF2, EFHC2, EFNA5, EFR3B, EGFL6, EGLN3, EHBP1L1, EHMT1, EIF2S1, EIF3E, EIF3G, EIF3H, EIF4E2, ELANE, ELAPOR1, ELAVL3, ELF1, ELL2, ELL3, ELMO1, ELMO3, ELP4, EMD, EMILIN1, EMP1, ENPP1, ENPP3, ENTPD7, EPB41L4B, EPHB4, EPN1, EPPK1, ERBB3, ERCC3, ERGIC3, ERH, ERN2, ERP29, ESRRB, ESRRG, ETHE1, ETS2, ETV3, EVI5, EVX1, EXO5, EXOC2, EXOG, EXTL2, EXTL3, F10, F5, F9, FA2H, FAAH, FABP2, FABP5, FAM107A, FAM114A1, FAM124B, FAM135A, FAM168B, FAM184A, FAM186A, FAM20B, FAM234B, FAR2, FAXDC2, FBL, FBN2, FBXO17, FBXO42, FBXO7, FBXW11, FBXW2, FBXW7, FDPS, FERRY3, FEZF2, FGD1, FGF12, FGF16, FGF5, FGF7, FGFR2, FGL2, FGR, FHIT, FHOD3, FIS1, FJX1, FKTN, FLNA, FLOT1, FLT3, FMO4, FNDC3A, FOXF1, FOXI1, FOXJ2, FOXL1, FOXO4, FPR2, FSD1, FSHB, FTH1, FTL, FURIN, FUS, FUT2, FUT7, FXR2, FXYD3, FYCO1, FZD3, G6PC2, GABARAPL1, GABPA, GABRA2, GABRA4, GABRB3, GABRG2, GADD45GIP1, GALNT14, GAS6, GATD3, GBF1, GCNT1, GCNT3, GDF3, GDNF, GDPD3, GEMIN2, GEMIN4, GEMIN8, GFER, GINS4, GJA5, GJC2, GLDC, GLRA1, GLRA2, GLYAT, GML, GMPR, GNA13, GNA14, GNAO1, GNB2, GNPDA1, GOLGA2, GP5, GPA33, GPATCH1, GPATCH2, GPC5, GPD1, GPR15, GPR162, GPR18, GPR183, GPR19, GPR21, GPR22, GPR27, GPR50, GPR52, GPR6, GPR85, GPR88, GPS1, GPX1, GPX4, GRAP, GREM1, GRIA2, GRIK3, GRIN2D, GRINA, GRM3, GRM8, GRN, GSPT2, GSTA3, GSTK1, GSTM2, GSTM3, GSTM5, GSTP1, GTPBP1, GUCA1A, GUK1, GYG2, GYPC, GYS1, H1-0, H2AC25, H2BC12, H3C6, H4C4, HAL, HAS2, HAUS3, HAUS5, HAUS7, HBB, HBZ, HCFC1R1, HCRT, HDAC7, HDDC2, HDHD3, HDLBP, HERC5, HES1, HEXIM1, HEYL, HHIPL2, HIF1AN, HIF3A, HIGD2A, HINT1, HIP1, HIRIP3, HIVEP2, HLA-A, HLA-DOB, HLA-DPB1, HLA-E, HLA-F, HLA-G, HMGCS2, HMGN5, HNRNPF, HNRNPU, HNRNPUL2, HOMER1, HOXA1, HOXA2, HOXA5, HOXA6, HOXC8, HPGDS, HRK, HS6ST1, HSD3B1, HSPB1, HTN1, HTR1E, HTR3A, HTR3B, HUS1, HYAL1, HYAL2, HYOU1, ICAM5, IFI16, IFI35, IFITM2, IFNAR2, IFRD2, IFT22, IFT38, IFT52, IFT56, IGBP1, IGFBP2, IGFBP5, IGFBP7, IKBKE, IKZF3, IKZF5, IL10RA, IL12B, IL13RA2, IL16, IL17A, IL18RAP, IL1B, IL1RAPL2, IL36G, IL36RN, IL4, IL5RA, ILF3, ILK, INF2, INHBB, INPPL1, INSL3, INSM1, INTS7, IQCC, IQCE, IRAK3, IRF4, IRGC, ISG20L2, ISL1, ITCH, ITGA4, ITGB8, ITIH5, ITM2C, ITPR1, ITSN2, JAK1, JAM2, JOSD1, KANK2, KANK3, KCNA2, KCNA5, KCNC3, KCND2, KCNJ14, KCNJ16, KCNJ3, KCNJ6, KCNJ8, KCNK2, KCNS1, KCTD12, KCTD2, KCTD20, KDELR2, KDELR3, KIAA1549L, KIF13A, KIF18A, KIF1C, KIF20A, KIF21B, KIF2C, KIF3C, KIF5A, KLF12, KLF8, KLHL11, KLHL27, KLHL29, KLHL41, KLK8, KRT23, KRT3, KRT33B, KRT5, KRTAP9-9, KXD1, KYNU, L1CAM, L3MBTL1, LAD1, LAIR1, LAIR2, LAMB2, LAMB4, LAP3, LARS2, LDAH, LDLRAP1, LGALS14, LGALS2, LGALS3, LGALS4, LIG4, LIPG, LLGL1, LMAN2, LMAN2L, LMNA, LMO2, LMO3, LNPEP, LONRF1, LPCAT1, LPXN, LRBA, LRCH3, LRP10, LRP2, LRRC31, LRRC8E, LRRFIP2, LRRN3, LRTM1, LSM14B, LSM2, LSM4, LSP1, LTB4R2, LTBP3, LTF, LUZP2, LUZP4, LXN, LY6E, LY6G5C, LY9, MACF1, MAD2L1, MADCAM1, MAFG, MAGEL2, MALL, MAN1C1, MAN2A2, MANF, MAP2K2, MAP3K10, MAP3K19, MAP3K5, MAP3K9, MAPK8IP3, MAPK9, MAPRE3, MARCKSL1, MAS1, MAT1A, MATK, MATN1, MBD2, MBOAT2, MBTPS1, MC5R, MCC, MCF2, MCM10, MCM3, MCMBP, MCOLN3, MCUR1, MDK, MDM2, MED1, MED31, MEIS2, MELTF, MEP1B, METRN, METTL25B, METTL3, MEX3C, MEX3D, MFAP2, MFAP3L, MFGE8, MGAT4B, MICU1, MIEF1, MIOS, MLF2, MLXIPL, MMACHC, MME, MMP12, MMP24OS, MOSPD2, MPG, MPO, MRPL22, MRPL24, MRPL40, MRPS18C, MRPS35, MRTFB, MS4A1, MS4A3, MS4A6A, MSH4, MSN, MSRB2, MTAP, MTARC2, MTHFD1, MTM1, MTMR2, MTMR7, MUC5AC, MUS81, MX2, MXD3, MYBL2, MYG1, MYL12B, MYL4, MYL6, MYL7, MYNN, MYO16, MYO1B, MYO1D, MYO1F, MYO7A, MYOZ1, MYRF, MYRIP, NAA10, NAA11, NAAA, NAB1, NACA, NAP1L1, NAT2, NCAN, NCAPD2, NCAPD3, NDNF, NDRG1, NDUFAF3, NEDD8, NEDD9, NEFM, NEIL3, NELL2, NENF, NEU1, NEUROD4, NEUROD6, NFRKB, NGF, NHERF2, NHP2, NINL, NIP7, NIPAL2, NIPBL, NME4, NME8, NMRK1, NMT2, NOD2, NOS1AP, NOTCH3, NOX1, NPAS3, NPAT, NPEPL1, NPHS2, NPL, NPPB, NPR1, NPTX2, NR2E1, NR4A3, NRDC, NRG1, NRG2, NRIP3, NRXN1, NRXN3, NSG1, NSUN3, NTM, NTS, NTSR2, NUCB1, NUCLEOLIN, NUDT11, NUP188, NUP205, NUP62, NUP62CL, NUP88, NUPR1, NUSAP1, NXPE4, OASL, OAZ1, OGDH, OGFR, OGFRL1, OGG1, OLA1, OLR1, OPA3, OPRK1, OPRM1, OR1A1, OR1A2, OR2B2, OR2H1, OR5I1, OR6A2, ORC3, OSBPL10, OSGIN1, OSR2, OSTM1, OTC, OXA1L, OXCT2, P2RX7, P2RY10, P2RY6, P4HA2, P4HB, PABPC3, PAMR1, PARK7, PARP1, PARP16, PARP8, PARVA, PAXBP1, PCBD1, PCBP2, PCDH9, PCDHB1, PCDHB11, PCDHB13, PCDHGB6, PCGF2, PDAP1, PDCD5, PDE4D, PDE6G, PDGFRB, PDK2, PDK3, PDLIM2, PDYN, PEA15, PEAK1, PEF1, PEG3, PELO, PEX10, PEX5L, PEX7, PFDN5, PFKL, PFKP, PFN1, PGAM1, PGAP1, PGBD5, PGC, PGLYRP4, PHAF1, PHC1, PHF7, PHLDA1, PHLDB1, PHTF1, PI15, PIEZO1, PIEZO2, PIGO, PIGQ, PIH1D1, PIK3C2B, PIK3C2G, PIK3C3, PIK3CD, PIK3CG, PIK3R2, PIK3R4, PINK1, PKLR, PKP1, PLA1A, PLA2G3, PLAC8, PLAGL2, PLAU, PLBD1, PLCB1, PLD3, PLEKHM2, PLEKHS1, PLK4, PLPPR1, PLVAP, PLXDC1, PLXNA3, PNLIPRP2, PNPLA6, POLA2, POLD2, POLG, POLR2H, PON1, POP1, POR, POU2F2, POU2F3, PPIA, PPIB, PPIG, PPM1G, PPP1R13L, PPP1R14B, PPP1R16B, PPP1R1A, PPP2R1A, PPP2R1B, PPP2R3C, PPP3CA, PPP4R2, PPP4R3A, PPP5C, PQBP1, PRB3, PRB4, PRDX6, PRELID3A, PRG4, PRKAB2, PRKCA, PRKCE, PRKCH, PRL, PRM1, PRMT1, PROSER1, PROX1, PRPF18, PRPF8, PRPH, PRR3, PRR36, PRRC2A, PRSS12, PRSS16, PSAT1, PSD3, PSG3, PSG6, PSG9, PSMB2, PSMB4, PSMC1, PSMD3, PTCD2, PTCH1, PTER, PTGDS, PTGES, PTMS, PTOV1, PTP4A3, PTPN1, PTPN13, PTTG1, PUS7L, PXDC1, PYY, PZP, QTGAL, RAB20, RAB26, RAB30, RAB38, RAB3GAP2, RAB3IL1, RAB8B, RABAC1, RABL6, RAG2, RALB, RALYL, RANBP1, RANBP3, RAP1GAP, RAPGEF5, RASGRP1, RBBP7, RBCK1, RBFOX1, RBM26, RBM38, RBM42, RBM48, RBM4B, RBMS2, RBMS3, RBP1, RCAN1, RCC1L, RCN3, REC8, REEP5, REL, RENBP, RET, REXO5, RFC2, RFPL2, RFXANK, RGCC, RGS17, RHBDL1, RHOBTB1, RHOBTB2, RIF1, RNASE2, RNASEH2B, RNF10, RNF121, RNF126, RNF167, RNF39, RNF7, RNF8, RNGTT, ROCK2, ROR2, RPL11, RPL12, RPL15, RPL18, RPL19, RPL22, RPL27, RPL29, RPL3, RPL30, RPL31, RPL34, RPL35, RPL35A, RPL6, RPL9, RPLP1, RPN1, RPS10, RPS12, RPS14, RPS15, RPS15A, RPS17, RPS18, RPS19, RPS25, RPS27A, RPS3, RPS4X, RPS4Y1, RPS6, RPS6KA1, RPS6KA6, RPS7, RPS9, RRP1, RSL1D1, RTRAF, RUNDC3B, RUSC1, RXFP3, RXRA, RYR1, RYR2, S100A11, S100A13, S100A5, S100A6, SAE1, SAFB2, SAG, SAMSN1, SARAF, SART1, SBF1, SBNO2, SCAMP1, SCG2, SCN11A, SCN2A, SCN2B, SCN5A, SCUBE3, SCYL2, SDC1, SDK2, SEC23IP, SEC61B, SEL1L3, SELL, SELP, SEMA4D, SEMA4G, SEMA6C, SEPTIN8, SERPINB2, SERPINB4, SERPINB9, SERPIND1, SERPINI2, SETD2, SF3B2, SFPQ, SFT2D2, SGCA, SGCD, SGCE, SGK2, SH2D1A, SH2D2A, SH2D4A, SH3BGRL3, SH3BP5, SH3GLB2, SH3TC2, SHANK2, SHOX, SIGLEC1, SIGLEC5, SIRPB1, SIRPG, SIRT6, SIX1, SKIC2, SKP2, SLA, SLC10A2, SLC11A2, SLC12A1, SLC12A5, SLC14A2, SLC17A1, SLC17A2, SLC17A3, SLC17A5, SLC17A9, SLC18A1, SLC19A1, SLC22A11, SLC25A22, SLC25A23, SLC25A42, SLC25A6, SLC2A4RG, SLC2A9, SLC30A10, SLC30A5, SLC34A2, SLC37A1, SLC38A3, SLC39A14, SLC43A1, SLC47A1, SLC4A1, SLC4A10, SLC4A4, SLC5A2, SLC5A4, SLC5A5, SLC66A1, SLC6A14, SLC6A2, SLC7A11, SLCO1B3, SLCO1C1, SLCO4C1, SLF2, SLFN12, SLURP1, SMARCAL1, SMARCD1, SMC3, SMG6, SMIM14, SMIM2, SMS, SMTN, SNAPC4, SNCAIP, SND1, SNN, SNRNP35, SNRPC, SNTA1, SNTG1, SNX17, SNX19, SOX15, SOX2, SOX21, SP4, SPAG6, SPAG7, SPARC, SPATA20, SPINK2, SPINT3, SPMAP2, SPON1, SPRING1, SQSTM1, SRD5A1, SREK1IP1, SRF, SRM, SRPK3, SRR, SS18, SSX1, SSX2IP, SSX3, ST3GAL4, ST7L, ST8SIA4, STAB2, STAC, STARD13, STARD3, STAT4, STEAP4, STK17A, STK17B, STS, STX16, STX4, STXBP6, SULT1A2, SULT1C2, SUN2, SURF2, SUSD4, SV2A, SVEP1, SYMPK, SYNGR2, SYNGR4, SYNPO2L, SZT2, TACR1, TAF10, TAF1B, TAF1C, TAF7L, TAS2R13, TAS2R8, TAT, TBCA, TBL2, TBR1, TCF15, TCF20, TCF21, TCF7L2, TCL1A, TCN1, TCTN3, TEAD3, TEAD4, TESK1, TEX28, TFAM, TFAP2C, TFDP3, TFF1, TFF2, TG, TGM2, TGOLN2, THAP11, THBS3, THBS4, THOC2, THSD4, THSD7A, TIMM17B, TIMP1, TINAGL1, TLE5, TLK2, TLN1, TLR6, TLX3, TM7SF2, TMEM109, TMEM115, TMEM121, TMEM254, TMEM255A, TMEM33, TMEM59L, TMLHE, TMPRSS15, TNFRSF11A, TNFRSF12A, TNFRSF13B, TNFRSF1A, TNFRSF25, TNFSF11, TNFSF18, TNNI2, TNNT2, TNP2, TNPO2, TNRC6B, TOMM40, TOP3B, TP53, TP53BP1, TP53BP2, TPM2, TPMT, TPPP, TPSD1, TPT1, TRAF2, TRAF4, TRHR, TRIM21, TRIM28, TRIM52, TRIM58, TRIM66, TRIP13, TRMO, TRMT2A, TRMT2B, TRMT44, TRPC3, TRPC5, TRPC6, TRPM4, TRPV6, TSFM, TSLIG2, TSPAN3, TSPAN5, TTC22, TTI2, TTR, TUBA1B, TUBA1C, TUBB4A, TUBB4B, TUFM, TUSC3, TUT1, TWF1, TXK, TYROBP, UBA1, UBA52, UBE2NL, UBE4A, UBE4B, UBL5, UBTF, UCKL1, UFC1, UGGT1, UGT2B15, ULK1, UNC5C, UNG, UPB1, UPF1, UPF3A, UPK1B, UPK3A, UQCRC1, USH2A, USP20, USP36, USP4, UTP18, UTP20, UTP25, UTS2, VAMP2, VAX2, VCP, VEGFB, VGLL1, VGLL4, VIM, VIPR1, VKORC1, VN1R1, VNN2, VPS11, VPS37B, VPS39, VPS53, VSNL1, VWF, WASF1, WDR19, WDR55, WDR70, WNT16, WRN, XRCC1, XRCC4, XRCC6, YBX2, YEATS2, YWHAE, YWHAZ, YY1AP1, ZBTB22, ZBTB25, ZBTB39, ZBTB44, ZC3H13, ZCCHC24, ZDHHC3, ZDHHC6, ZFAND5, ZFP36L1, ZFTRAF1, ZFY, ZFYVE9, ZIC3, ZKSCAN7, ZKSCAN8, ZMYM1, ZMYM3, ZMYND10, ZMYND8, ZNF117, ZNF124, ZNF132, ZNF141, ZNF146, ZNF154, ZNF175, ZNF200, ZNF211, ZNF212, ZNF215, ZNF235, ZNF236, ZNF239, ZNF280A, ZNF286A, ZNF32, ZNF331, ZNF334, ZNF33B, ZNF365, ZNF430, ZNF442, ZNF480, ZNF529, ZNF549, ZNF646, ZNF671, ZNF76, ZNF780B, ZNF91, ZP2, ZSCAN12, ZSCAN5A, ZWINT, ZYX

Column: pone.0265221.s003.xlsx-Sheet1-Unnamed_1
Caption: PEA15, KANK2, FGD1, NMRK1, PLCB1, SEMA4G, ADARB1, UPF3A, CSTB, COL3A1, CD99, ETV3 and FJX1 (**S1 Table**)  Differentially expressed genes.(XLSX)  Click here for additional data file
Genes (1457): AAGAB, AAMP, AASS, ABCA8, ABCC10, ABHD16A, ABHD5, ABLIM3, ABTB1, ACACA, ACER3, ACOT1, ACOT11, ACOT4, ACP2, ACSF2, ACSL3, ACYP2, ADA2, ADAM12, ADAMTS7, ADARB1, ADCK2, ADCY7, ADGRG1, ADGRL2, ADIPOR1, ADK, ADPRH, ADRA2A, ADSL, ADSS1, AGAP1, AGFG1, AGO3, AGRN, AHCTF1, AHCYL2, AHDC1, AHI1, AHNAK, AHNAK2, AKAP17A, AKAP8, AKR1C3, AKT1, ALDH1A3, ALDH9A1, ALDOA, ALG9, AMY1B, AMZ2, ANKRD13C, ANKZF1, ANO10, ANO8, ANXA10, ANXA4, ANXA6, AOPEP, AP2M1, APBB1IP, APBB2, APBB3, APLP1, APP, APPL2, ARHGDIA, ARHGEF1, ARHGEF19, ARHGEF2, ARHGEF40, ARL1, ARL15, ARL5A, ARL6IP4, ARMC5, ARMCX2, ARPC5L, ARSA, ART1, ASPHD1, ASTE1, ATAT1, ATF3, ATG16L1, ATG2A, ATG9A, ATM, ATOH8, ATOSB, ATP13A2, ATP23, ATP5MC1, ATP5MG, ATP5MJ, ATP8B4, ATP9A, ATXN2, ATXN7L3, AUNIP, AZI2, B4GALNT4, BCAP31, BCAR3, BCL9L, BCOR, BEND6, BEX1, BFAR, BGN, BICD1, BLCAP, BLVRB, BMP1, BNC2, BOK, BPTF, BRD2, BRI3, BSCL2, BSDC1, BTBD6, BTN2A2, BUB3, BZW2, C11orf68, C14orf93, C15orf61, C19orf25, C19orf53, C1QBP, C4orf33, C5orf46, C6orf89, CABLES1, CACNB3, CADPS2, CAPS2, CAPZA2, CARS2, CCDC25, CCDC28B, CCDC9B, CCNB1IP1, CCNC, CCNDBP1, CCNJL, CCSER2, CD46, CD70, CD99, CD99L2, CDC123, CDC42BPB, CDC42SE1, CDCA2, CDCP1, CDH13, CDK2AP2, CDK5RAP2, CDKN2B, CDPF1, CDT1, CEBPG, CENPS, CENPT, CENPV, CENPW, CEP128, CEP192, CEP20, CEP70, CEP83, CERS2, CERT1, CFAP69, CFAP97, CGB1, CGB5, CGB8, CHCHD4, CHD6, CHLSN, CHMP3, CHPF, CHST14, CHSY3, CIAO2A, CIB2, CIBAR1, CILK1, CITED4, CLCN6, CLDN15, CLDN23, CLIC1, CLIC3, CLPTM1L, CLTB, CMIP, CMSS1, CMTM3, CNDP2, CNIH1, CNPPD1, CNPY3, CNPY4, CNRIP1, COA8, COG6, COL22A1, COL3A1, COL4A1, COL4A2, COL6A3, COL8A2, COMP, COMT, COPS2, COPS3, CORO2B, COX5A, CPED1, CPQ, CRABP2, CRAMP1, CREB3, CREB5, CREM, CRIP2, CRNKL1, CSNK1G3, CSRNP2, CSTB, CSTF2T, CSTF3, CTBP1, CTDSP1, CTIF, CTNNAL1, CTNS, CTPS2, CTSC, CTSD, CTSK, CTSZ, CTTN, CUEDC1, CUL4B, CUL5, CUTC, CUX1, CWC15, CXCL1, CXCL6, CYB561, CYB5R2, CYFIP1, CYP11A1, CYTH3, DAAM1, DACT1, DAG1, DCAF13, DCAF4, DCUN1D1, DCUN1D4, DCUN1D5, DDAH2, DDIT4, DDR1, DDX10, DDX18, DDX19B, DDX21, DDX3X, DDX59, DDX60L, DEMA1, DENND4B, DEPDC1B, DERL1, DGCR2, DGKA, DHRS1, DHRS7, DHX15, DHX33, DHX34, DIMT1, DIO2, DIRAS3, DIS3L, DLGAP4, DMAC1, DMAC2L, DMTF1, DMWD, DNAAF2, DNAAF9, DNAJB1, DNAJB2, DNAJB6, DNAL4, DNASE1L1, DNPH1, DPM2, DPY19L3, DPYSL3, DPYSL4, DSCAM, DTNA, DUS2, DUSP23, DYNC1I1, DYNC2H1, DYNLL1, DYNLL2, EBF2, EBNA1BP2, EBPL, ECHDC1, ECI1, EEF1B2, EEF1E1, EEF1G, EFHD1, EHBP1L1, EHMT2, EIF2AK3, EIF2S3, EIF3A, EIF3E, EIF4A2, EIF4ENIF1, ELAPOR1, ELL2, ELMO2, ELOVL6, EMC10, ENDOG, ENGASE, ENO2, ENPP2, EP300, EPAS1, EPHA2, EPHB4, EPN1, EPSTI1, ERBB2, ERCC3, ERMAP, ESYT1, ETFB, ETV3, EVI5L, EVL, EXD2, EXOC2, EXOSC2, EXOSC6, EXOSC7, EXTL1, EXTL2, EYA2, EYA3, F10, F2RL1, F2RL2, F8, FAM13B, FAM149B1, FAM156A, FAM162B, FAM20A, FAM219B, FAM220A, FAM53B, FAM8A1, FANCB, FANCG, FASTK, FAT1, FBLIM1, FBRS, FBXL12, FBXO4, FBXO7, FBXW4, FCGRT, FCHO2, FDFT1, FERMT3, FEZ1, FGD1, FGF23, FGFR3, FGL2, FJX1, FKBP14, FKBP15, FKBP5, FKBP9, FLAD1, FLG, FLII, FMNL3, FNIP1, FOXD4, FOXJ2, FOXK1, FOXN2, FOXN3, FSTL3, FTSJ1, FXR2, FYRD1, G6PD, GAD1, GADD45B, GALNT1, GALNT10, GAR1, GAREM1, GARRE1, GAS6, GATD1, GCA, GCAT, GCSH, GDPD5, GFPT2, GGA2, GGA3, GGCT, GIPC1, GK, GK5, GLIS3, GLMN, GLOD4, GLT8D2, GLUD1, GLYCTK, GNAS, GNB2, GNB5, GNE, GNL3, GNPDA2, GOLGA8F, GORASP1, GPC1, GPI, GPM6B, GPN3, GPNMB, GPR161, GPT2, GRK2, GRN, GRSF1, GRWD1, GSDMA, GSN, GSR, GTF2A1, GTF2A2, GTF2H2, GTF2H5, GXYLT1, H1-0, H1-2, H4C14, HACD2, HCCS, HDAC11, HDAC7, HDGF, HEATR1, HEATR3, HECTD2, HERC2, HERC4, HEXA, HIF1AN, HIKESHI, HIVEP1, HLA-DMA, HMBS, HMG20A, HNRNPA1, HNRNPA3, HNRNPH2, HNRNPK, HNRNPU, HOXB2, HOXC4, HOXC9, HPRT1, HSDL2, HSPA14, HSPA1A, HSPB1, HSPD1, HSPG2, ID3, IDH3A, IDUA, IFFO2, IFI44, IFIH1, IFITM1, IFT172, IFT57, IFT74, IFT81, IGFBP7, IGFBPL1, IKZF3, IL1R1, IL21R, IL25, IL27RA, IL32, IL6ST, IMP4, IMPDH2, INF2, ING4, INO80, INPP5B, INSIG1, INSIG2, INTS10, IPO4, IPO7, IQCN, IRF2BP2, IRF2BPL, ITGA3, ITGB1BP2, ITGB3BP, ITGB5, ITPRID2, JADE3, JPH2, JUND, KANK1, KANK2, KAT14, KAT6A, KATNIP, KAZN, KBTBD11, KCNE5, KCNK6, KCNMB3, KCTD10, KCTD21, KCTD9, KDSR, KHDRBS3, KHSRP, KIF3C, KIFC2, KITLG, KLC1, KLF2, KLK3, KLLN, KMT2A, KMT2C, KRT34, LACC1, LAMA4, LAMB1, LAMB2, LAMC1, LAP3, LARP4B, LASP1, LBHD1, LCMT1, LEPR, LGALS9B, LHB, LHFPL2, LIMK2, LIMS2, LIMS3, LIN7B, LMF2, LOX, LPCAT1, LPCAT2, LRCH4, LRP1, LRP10, LRP3, LRP5, LRPAP1, LRRC14, LRRC28, LRRC40, LRRC49, LRRC75B, LRRC8A, LRRC8D, LRRFIP1, LRWD1, LSM5, LSM8, LTBP1, LTBP4, LTV1, LXN, LYL1, LYN, LYPLA1, LYRM1, LYRM2, LYRM9, LZTR1, MAB21L1, MAF1, MAGED2, MAGOHB, MAGT1, MAN2B2, MAN2C1, MAPK8IP3, MAPKAPK3, MARS2, MARVELD1, MAVS, MBD6, MBOAT1, MBOAT7, MCL1, MEA1, MEAF6, MED15, MED25, MED31, MEGF6, MEGF8, MEIS1, MEN1, METRNL, METTL22, MEX3B, MFGE8, MFSD11, MGAT4B, MIB2, MICAL2, MID1IP1, MIPEP, MIX23, MKLN1, MKNK1, MKRN2, MLLT10, MLLT11, MMP1, MMP2, MMUT, MNS1, MOAP1, MOB3C, MON1A, MORC2, MOXD1, MPDZ, MRPL1, MRPL11, MRPL13, MRPL17, MRPL22, MRPL3, MRPL30, MRPL42, MRPL50, MRPS10, MRPS12, MRPS15, MRPS18A, MRPS18C, MSH2, MSL1, MSN, MTCL2, MTFMT, MTM1, MTMR10, MTMR11, MVK, MX1, MXD1, MXRA7, MYO18A, MYO1C, MYO9B, N4BP1, NAA15, NAA20, NAA60, NAE1, NAGK, NANOS3, NAP1L5, NARS2, NASP, NAXD, NCBP2, NCF2, NCKAP5L, NCOR2, NDC1, NDRG1, NDRG3, NDUFAF2, NDUFAF4, NDUFAF5, NDUFB3, NDUFB6, NDUFS4, NECAB1, NECAP2, NEFM, NELFA, NFE2L1, NFIB, NFKBIZ, NHS, NIF3L1, NIP7, NIPAL3, NIPSNAP3A, NISCH, NLGN1, NLN, NME1, NME7, NMRK1, NOL10, NOL12, NOMO2, NOP16, NOP56, NOP58, NPC1, NPIPB12, NPIPB13, NPIPB15, NPIPB2, NPIPB3, NPIPB5, NPM3, NPR2, NQO2, NR1H2, NRBP1, NRBP2, NRIP1, NSMCE4A, NTM, NUAK1, NUCB1, NUDT11, NUDT15, NUDT18, NUDT2, NUDT22, NUFIP2, NUP107, NUP35, NUP54, OAZ2, OCIAD2, OCRL, OPA1, OPTN, OS9, OSBP, OSBPL2, OSBPL5, OSBPL7, OXSR1, P4HB, P4HTM, PACS1, PACSIN2, PAFAH1B1, PAFAH2, PAICS, PAM, PANK3, PAOX, PAPPA, PARP16, PARP6, PARPBP, PARS2, PARVA, PARVB, PATE3, PATL1, PCGF2, PCK2, PCNX3, PCOLCE, PCOLCE2, PCYOX1, PCYT2, PDE1A, PDE7B, PDGFA, PDGFC, PDGFRA, PDLIM2, PDPR, PDS5B, PDSS1, PDZRN3, PEA15, PENK, PEX11A, PFDN6, PFKFB3, PGAM4, PGF, PGM1, PHC2, PHETA1, PHF12, PHF5A, PHKB, PHLDA1, PI16, PIEZO1, PIGG, PIGM, PIGT, PIGV, PIGX, PIK3R2, PILRA, PIP5K1C, PIPOX, PIR, PITPNM1, PKD2, PKM, PKN1, PKP1, PLA2G4A, PLBD2, PLCB1, PLCXD1, PLD1, PLD2, PLEC, PLEKHA1, PLEKHA5, PLEKHH3, PLEKHM1, PLGLB1, PLOD1, PLOD3, PLXNA1, PLXNA2, PLXNA3, PLXNB2, PLXND1, PMEPA1, PMPCB, PMS1, PNPLA6, POFUT1, POFUT2, POGLUT2, POLE2, POLM, POLR1C, POLR1D, POLR1E, POLR2F, POLR3G, POLR3K, POMT1, POMZP3, POPDC1, POTEE, PPAN, PPARG, PPFIA1, PPID, PPIP5K1, PPM1G, PPOX, PPP1CC, PPP1R13L, PPP1R18, PPP1R26, PPP1R3C, PPP1R3F, PPP2CA, PPP2CB, PPP2R2B, PPP2R5B, PRDM10, PRICKLE1, PRKD2, PRKRA, PRMT1, PRMT2, PRMT3, PROCR, PRPS2, PRPSAP2, PRR32, PRR5L, PRRX1, PRRX2, PRSS12, PRSS23, PRSS3, PRXL2B, PRXL2C, PSAP, PSD3, PSG6, PSIP1, PSMA1, PSMA3, PSMA4, PSMB1, PSMB3, PSMB8, PSMC6, PSMD13, PSMD14, PSMD9, PSPC1, PTBP2, PTGER2, PTGER4, PTGES, PTGS1, PTPMT1, PTPN14, PTPRM, PTTG1IP, PUM2, PWWP2B, PWWP3A, PXDC1, QRFPR, R3HDM1, RAB11FIP5, RAB13, RAB1A, RAB1B, RAB31, RAB40C, RAB5B, RAB7A, RAB8B, RAB9A, RAB9B, RABIF, RAC1, RAD17, RAD23B, RARRES1, RASSF7, RBIS, RBM20, RBM42, RBM4B, RBP1, RCE1, RDH13, REEP2, REEP4, RELA, RELN, RETREG2, RFC3, RFNG, RFPL4A, RGS2, RGS20, RHOA, RIC8A, RIC8B, RIOX1, RIOX2, RIPK2, RIPOR1, RLIG1, RNASEK, RNF103, RNF113A, RNF146, RNF170, RNF220, RNF40, ROBO1, RPE, RPF2, RPH3AL, RPL13A, RPL14, RPL21, RPL29, RPL36A, RPL37, RPRD2, RPS21, RPS6KA4, RPS6KB1, RRM2B, RRP1, RRP12, RRP36, RSRC1, RSRP1, RTCB, RTKN, RTL10, RTL8B, RUFY1, RUSC2, RUVBL1, RXRA, RXRB, RXYLT1, RYBP, S100A13, S100A4, S1PR3, SAAL1, SACK1F, SAFB, SAMD15, SAP30BP, SATL1, SBDS, SC5D, SCD, SCFD1, SCHIP1, SCLY, SCNM1, SDC4, SDHAF2, SDHAF3, SEC13, SEC22B, SEH1L, SELENOP, SEMA4G, SENP5, SEPTIN11, SERAC1, SERBP1, SERINC3, SERPING1, SESTD1, SETD1B, SETD4, SETD9, SETDB1, SF3A3, SF3B3, SFPQ, SFXN3, SFXN4, SGCB, SGPL1, SGSM2, SH3BP4, SH3BP5L, SH3GLB1, SHROOM3, SHROOM4, SIAH2, SIDT2, SIN3B, SIRAL1, SIRPA, SLC12A2, SLC12A4, SLC15A4, SLC16A3, SLC16A9, SLC22A1, SLC22A23, SLC25A6, SLC26A11, SLC2A1, SLC33A1, SLC33A2, SLC35B2, SLC35D2, SLC35E2B, SLC36A4, SLC39A9, SLC3A2, SLC46A3, SLC4A1AP, SLC4A2, SLC6A8, SLC7A4, SLC8B1, SLC9A6, SLIRP, SLIT3, SLK, SMAD2, SMIM13, SMIM3, SMN1, SMYD1, SMYD2, SNN, SNRNP35, SNRNP40, SNRPD2, SNRPF, SNRPG, SNTA1, SNX19, SOBP, SOCS5, SOCS6, SOHLH2, SORT1, SPA17, SPAG16, SPARC, SPART, SPATA2, SPEN, SPINT2, SPR, SPRED2, SPRING1, SPTAN1, SPTLC1, SRA1, SRC, SRP72, SS18L2, SSH1, SSR1, SSTR1, STAM2, STARD5, STARD7, STC2, STEAP1, STEAP1B, STIM1, STING1, STK11, STK25, STK26, STK40, STMN3, STOML1, STOML2, STRN3, STRN4, STX4, STX5, STX7, SUCLG2, SUN1, SUN2, SURF1, SVEP1, SWAP70, SYDE1, SYNGR1, SYNJ2, SYS1, SYT15, SYTL3, TACO1, TADA3, TAF4, TAGLN2, TAOK1, TAOK2, TAPBP, TATDN1, TBC1D13, TBC1D2B, TBC1D9B, TBCA, TBCD, TBP, TCEAL9, TCHP, TCP11L1, TCTA, TDRD1, TDRD7, TESK1, TFB2M, TFCP2, TFE3, TGDS, TGFBR3, TGIF1, TGS1, THADA, THNSL1, THNSL2, THOC7, THRAP3, TIAM2, TIGD7, TIMCC, TIMM23, TIMM23B, TIMM8A, TIMP2, TIPARP, TIPIN, TK2, TKT, TLE4, TLE5, TLN1, TLN2, TM2D2, TM4SF1, TM9SF4, TMBIM1, TMEM100, TMEM126A, TMEM134, TMEM138, TMEM144, TMEM168, TMEM17, TMEM185A, TMEM191B, TMEM248, TMEM250, TMEM255B, TMEM256, TMEM260, TMEM60, TMEM64, TMEM80, TMEM94, TMOD3, TMPRSS12, TMT1A, TMT1B, TMTC3, TMX1, TNC, TNFAIP1, TNFRSF10B, TNFRSF10D, TNFRSF19, TNK2, TNS1, TOB2, TOMM34, TOMM40L, TOP1MT, TOR1B, TPD52, TPM1, TPMT, TPP1, TPR, TPRA1, TRA2B, TRAM2, TRIM32, TRIM52, TRIP6, TRMT10B, TRMT10C, TSC22D3, TSC22D4, TSEN2, TSG101, TSHZ3, TSLIG3A, TTC13, TTC27, TTC39C, TTC9, TTI1, TTYH3, TUBA1B, TUBGCP6, TUFT1, TWIST2, TXNDC17, TXNIP, TYW3, UACA, UAP1L1, UBA2, UBA5, UBE2I, UBE2L6, UBE2V2, UBL4A, UBR4, UCHL5, UCK2, UCKL1, ULBP1, ULBP2, UNC119B, UNC13B, UNC5B, UNC93B1, UPF3A, UPF3B, UPK3BL1, UQCC5, UQCR10, UQCRH, URB1, USF2, USP12, USP24, USP35, USP39, USP4, USP5, UTP11, UTP4, VAMP2, VAMP3, VAMP7, VCAM1, VCL, VLDLR, VPS8, VRK1, VRK2, WASF2, WASHC2C, WASHC5, WBP2, WDR36, WDR47, WDR55, WDR74, WDR75, WDR83, WDSUB1, WSB1, WTAP, WWTR1, XRCC2, YEATS2, YIF1B, YIPF3, YKT6, YPEL3, YRDC, YTHDF2, ZBED1, ZBTB25, ZBTB34, ZBTB35, ZBTB4, ZBTB40, ZBTB41, ZBTB47, ZBTB48, ZBTB9, ZC3H15, ZC3H7A, ZCCHC8, ZDHHC18, ZFAND2B, ZFAND3, ZFHX3, ZFP3, ZFP30, ZFP36L2, ZFTA, ZFYVE26, ZHX3, ZKSCAN5, ZMIZ2, ZMYM3, ZNF135, ZNF146, ZNF175, ZNF2, ZNF20, ZNF202, ZNF207, ZNF23, ZNF234, ZNF248, ZNF277, ZNF319, ZNF324, ZNF334, ZNF341, ZNF346, ZNF385D, ZNF395, ZNF419, ZNF425, ZNF426, ZNF439, ZNF471, ZNF507, ZNF511, ZNF514, ZNF549, ZNF550, ZNF564, ZNF577, ZNF593, ZNF594, ZNF609, ZNF667, ZNF69, ZNF696, ZNF707, ZNF721, ZNF730, ZNF763, ZNF773, ZNF775, ZNF79, ZNF791, ZNF805, ZNF823, ZNF845, ZNF880, ZNF91, ZNFX1, ZNRD2, ZSCAN29
